Source: Rummagene, which extracts columns of genes from supplementary tables. Genes are given as human symbols even where the study used another organism, and not in the table's order.

Genes (13): KIT, PDGFRB, CDKN2A, MYC, ARID1A, NOTCH1, TP53, TP63, CCND1, MMP8, PIK3CA, APC, RB1
Column: 13577_2025_1237_MOESM1_ESM.docx-3-Gene_name

Paper: PMC12104104
